Paper: PMC5601646
Gene lists read by software from the paper's tables and supplementary files (Rummagene). Names were converted to human gene symbols, whatever the organism studied; row order is not kept.

Column: oncotarget-08-58222.nxml--Gene_Symbol
Caption: Of the **1**  DNA repair genes that influence prognosis significantlyCDK7RNASEH1MBD4MDC1FANCFFAHTOPBP1APEX1PMS2RFC2DDB2RNH1PARP2DCLRE1CDCLRE1A
Genes (15): APEX1 CDK7 DCLRE1A DCLRE1C DDB2 FAH FANCF MBD4 MDC1 PARP2 PMS2 RFC2 RNASEH1 RNH1 TOPBP1
